Paper: PMC8839404
Gene lists read by software from the paper's tables and supplementary files (Rummagene). Names were converted to human gene symbols, whatever the organism studied; row order is not kept.

Column: sensors-22-00793.nxml--Parameter
Caption: Table 3, the cloud model of the parameter status is calculated and given by **Table 4**  The cloud model of the parameter statusC1C2C3C4C5C6C7C8C9C10C11C12C13C14
Genes (9): C12orf57 C2 C3 C4A C5 C6 C7 C9 SUPT20H
